Paper: PMC10812968
Source: Rummagene, which extracts columns of genes from supplementary tables. Genes are given as human symbols even where the study used another organism, and not in the table's order.

Column: biomimetics-09-00032.nxml-Table_5-Function
Genes (5): ATP5PF, F2, F3, F5, F7

Column: biomimetics-09-00032.nxml-Table_6-Function
Genes (5): F10, F11, F12, F8, F9
